Paper: PMC7576128
Source: Rummagene, which extracts columns of genes from supplementary tables. Genes are given as human symbols even where the study used another organism, and not in the table's order.

Column: 41598_2020_Article_74973.nxml--Gene_name
Caption: of the treatment arm that were differentially expressed after the 6-month intervention period (Table **3**)  Differentially expressed genes in paired CD14+ samples and paired adipose tissue samples after the 6-month intervention periodRanking of same 20 DEGsRankZRANB1RNF25RB1CC1KMT2CMIR125AEDEM1ATP13A3JMJD1CSMEK1EIF3JFBXO11CHD1CCNT1ARIH1USP9XHGSNATSESTD1TRPC6WDFY3BTAF1
Genes (19): USP9X RNF25 BTAF1 ARIH1 ATP13A3 HGSNAT EDEM1 JMJD1C CHD1 SESTD1 TRPC6 KMT2C CCNT1 PPP4R3A EIF3J FBXO11 WDFY3 ZRANB1 RB1CC1
